Source: Rummagene, which extracts columns of genes from supplementary tables. Genes are given as human symbols even where the study used another organism, and not in the table's order.

Genes (5): FLT1, FLT4, KDR, VEGFA, VEGFC
Column: oncotarget-07-37599.nxml--Gene
Caption: The following SNPs met our selection criteria: VEGF-A: rs25648, rs**1**  Chromosomal locations, positions, biological effects and minor allele frequencies in the study population of investigated gene SNPsVEGFAVEGFCFLT1KDRFLT4

Paper: PMC5122335
